Gene lists read by software from the paper's tables and supplementary files (Rummagene). Names were converted to human gene symbols, whatever the organism studied; row order is not kept.

Genes (10): ALDOB, FBP1, GAPDH, GOT1, HK2, PGK1, PGM2, PIGQ, TKT, TPI1
Column: 12944_2023_1976_MOESM9_ESM.xls-Sheet1-Unnamed_1
Caption: database. These interactions indicated that 88 DEPs were functionally linked with each other through **7**  Additional file 9

Genes (9): ENO1, HK2, LDHA, MLX, PFKFB3, PFKL, PKM, PPIB, TLR4
Column: 12944_2023_Article_1976.nxml--Gene
Caption: considered the reference gene, and target genes were determined using the 2−△△Ct method. Table **1**  Sequences of the primersHK2ReversePFKFB3PKM2PFKLENO1LDHAChREBPMLXTLR4MyD88c-JUNc-FOSCYPB

Paper: PMC10694891
